Paper: PMC5525057
Source: Rummagene, which extracts columns of genes from supplementary tables. Genes are given as human symbols even where the study used another organism, and not in the table's order.

Column: v1.xml-TABLE_2-Gene
Genes (8): AEN, BAX, EDA2R, FDXR, ITLN2, PHLDA3, TNFRSF10B, VWCE
